Paper: PMC4742137
Gene lists read by software from the paper's tables and supplementary files (Rummagene). Names were converted to human gene symbols, whatever the organism studied; row order is not kept.

Column: oncotarget-06-35726-s003.xlsx-Sheet1-Unnamed_1
Caption: in the target genes that are edited, and the chromosomal location are shown in **Table S4**
Genes (292): ACER3, ACOT11, ACTR8, ADAM19, ADARB1, ADRA1A, AHR, AJUBA, AKAP9, AKR1C2, ALDH6A1, ANKIB1, APAF1, APOBEC3C, APOL1, APOL6, AQP1, ARHGEF3, ARPIN, ASH1L, ATOX1, ATP11A, AVL9, BAZ2A, BCAT1, BCL11B, BCL2L1, BIVM, BKGD, BOD1L1, BPNT1, BRWD1, BSDC1, BTG2, C15orf40, C3orf62, CA5B, CALCOCO2, CALM1, CARD8, CASP10, CASP8, CBLB, CBX5, CCDC69, CD302, CDC42, CEP70, CFLAR, CHCHD3, CLEC2B, CNOT6L, COX18, CPM, CRCP, CREB3L2, CSNK1G1, CTSB, CTSC, CXCR5, CYCS, DAAM1, DDX19A, DENND2B, DFFA, DIS3L2, DMAC2L, DSEL, EDARADD, EEF2K, EIF2AK2, EIF2S1, EIF2S3, EIF3M, ELOB, ELOVL7, EMP2, ERAP1, EVI5, EXOG, EXT1, F11R, FAABTP, FAM20B, FBXL4, FBXO9, FBXW8, FCF1, FKBP15, FMNL3, FOS, FRAT1, GABPB2, GATC, GBP4, GGA2, GNAI1, GNE, GNPNAT1, GNPTAB, GPR157, GSR, H6PD, HAUS2, HEG1, HERC4, HFE, HIVEP1, HLA-DOA, ICMT, IFNAR1, IL17RA, INPP5B, IRS2, KCNE3, KCNRG, KDELR2, KDM5C, KIAA1143, KLHL6, LDLRAP1, LIMD1, LNPK, LONP2, LPP, LYRM7, MAGT1, MARCHF7, MCC, MED13L, MEF2A, MOSPD1, MRNIP, MRPL30, MRPL57, MRPS16, MTDH, MTMR1, MTMR12, MTRR, MYO5A, NAA30, NACC2, NBPF1, NDUFS1, NIBAN1, NICN1, NOCT, NOM1, NSRP1, NT5DC3, NUP155, OAS2, ORMDL1, PABPN1, PAICS, PAPOLG, PAQR3, PAQR5, PATJ, PCBP4, PDE4D, PDLIM5, PER2, PEX26, PFDN2, PHAX, PIGA, PLA2R1, PLSCR4, PMEPA1, POGZ, POLDIP3, POLR1E, PPIA, PPP1R12B, PRELP, PRKAR2A, PSMB2, PTGS2, PTPRJ, PUM2, RAB2B, RASGEF1B, RBBP4, RBMXL1, RBSN, RCBTB1, RCC2, RND3, RNF114, RNF125, RNF4, RPL13, RPL37, RPL7L1, RPP14, RUNX1T1, S100A4, SCP2, SDC1, SDC4, SEMA6A, SERINC4, SF3A1, SGTB, SH3BGRL2, SH3BP2, SHE, SIK2, SINHCAF, SLC17A5, SLC19A1, SLC25A32, SLC26A2, SLC2A14, SLC30A4, SLC60A2, SMIM7, SNRPD3, SNTB2, SNX21, SOAT1, SORBS1, SOS1, SPAG9, SPCS3, SPN, SRFBP1, SRGAP1, SRPK1, SSR3, STK4, TBC1D2B, TC2N, TDRP, TENT2, TEP1, TFCP2L1, TGIF2, TMED4, TMEM119, TMEM120B, TMEM164, TMEM170A, TMEM192, TMPO, TMT1A, TNFRSF21, TOB2, TP53I11, TRAK1, TRAPPC13, TRIM13, TRIM23, TRIM65, TRPC6, TTC7A, TXLNA, TXNDC15, UBE2B, UBTD2, UBXN2A, UBXN4, UBXN7, UGGT1, USP31, UXS1, VHL, WNT2B, XIAP, XPNPEP3, XPOT, XRN1, YIPF4, YY1, ZBTB10, ZBTB24, ZFAND5, ZMAT3, ZNF417, ZNF431, ZNF587, ZNF611, ZNF621, ZNF654, ZNF655, ZNF776, ZNF791, ZNF808, ZNF891, ZYG11B

Column: oncotarget-06-35726-s003.xlsx-Sheet1-Unnamed_3
Caption: in the target genes that are edited, and the chromosomal location are shown in **Table S4**
Genes (303): ACER3, ACOT11, ACTR8, ADAM19, ADARB1, ADRA1A, AHR, AJUBA, AKAP9, AKR1C2, ALDH6A1, ANKIB1, APAF1, APOBEC3C, APOL1, APOL6, AQP1, ARHGEF3, ASH1L, ATOX1, ATP11A, AVL9, BAZ2A, BCAT1, BCL11B, BCL2L1, BIVM, BKGD, BOD1L1, BPNT1, BRWD1, BSDC1, BTG2, C15orf40, C2orf15, C3orf62, CA5B, CALCOCO2, CALM1, CARD8, CASP10, CASP8, CBLB, CBX5, CCDC69, CD302, CDC42, CEP70, CFLAR, CHCHD3, CLEC2B, CNOT6L, COX18, CPM, CRCP, CREB3L2, CSNK1G1, CTSB, CTSC, CXCR5, CYCS, DAAM1, DDX19A, DDX52, DENND2B, DFFA, DIS3L2, DMAC2L, DSEL, EDARADD, EEF2K, EIF2AK2, EIF2S1, EIF2S3, EIF3M, ELOB, ELOVL7, EMP2, ERAP1, EVI5, EXOG, EXT1, F11R, FAABTP, FAM20B, FBXL4, FBXO9, FBXW8, FCF1, FKBP15, FMNL3, FOS, FRAT1, GABPB2, GATC, GBP4, GGA2, GNAI1, GNE, GNPNAT1, GNPTAB, GPIHBP1, GPR157, GSR, H6PD, HAUS2, HEG1, HERC4, HFE, HIVEP1, HLA-DOA, ICMT, IFNAR1, IL17RA, INPP5B, IRS2, KCNE3, KCNRG, KDELR2, KDM5C, KIAA1143, KLHL6, LDLRAP1, LIMD1, LIX1L, LNPK, LONP2, LPP, LYRM7, MACF1, MAGT1, MCC, MED13L, MEF2A, MOSPD1, MRNIP, MRPL30, MRPL57, MRPS16, MRPS21, MTDH, MTMR1, MTMR12, MTRR, MYO5A, NAA30, NACC2, NBPF1, NBPF10, NBPF11, NBPF14, NBPF20, NBPF9, NDUFS1, NIBAN1, NICN1, NOCT, NOM1, NSRP1, NT5DC3, NUP155, OAS2, ORMDL1, PABPN1, PAICS, PAPOLG, PAQR3, PAQR5, PATJ, PCBP4, PDE4D, PDLIM5, PER2, PEX26, PFDN2, PHAX, PIGA, PLA2R1, PLSCR4, PMEPA1, POGZ, POLDIP3, POLR1E, PPIA, PPP1R12B, PRELP, PRKAR2A, PSMB2, PTGS2, PTPRJ, PUM2, RAB2B, RASGEF1B, RBBP4, RBM8A, RBMXL1, RBSN, RCBTB1, RCC2, RND3, RNF114, RNF115, RNF125, RNF4, RPL13, RPL37, RPL7L1, RPP14, RUNX1T1, S100A4, SCP2, SDC1, SDC4, SEMA6A, SERINC4, SF3A1, SGTB, SH3BGRL2, SH3BP2, SHE, SIK2, SINHCAF, SLC17A5, SLC19A1, SLC25A32, SLC26A2, SLC2A14, SLC30A4, SLC60A2, SMIM7, SNRPD3, SNTB2, SNX21, SOAT1, SORBS1, SOS1, SPAG9, SPCS3, SPN, SRFBP1, SRGAP1, SRPK1, SSR3, STK4, TBC1D2B, TC2N, TDRP, TENT2, TEP1, TFCP2L1, TGIF2, TMED4, TMEM119, TMEM120B, TMEM164, TMEM170A, TMEM192, TMPO, TMT1A, TNFRSF21, TOB2, TP53I11, TRAK1, TRAPPC13, TRIM13, TRIM23, TRIM65, TRPC6, TTC7A, TXLNA, TXNDC15, UBE2B, UBTD2, UBXN2A, UBXN4, UBXN7, UGGT1, USP31, UXS1, VHL, WNT2B, XIAP, XPNPEP3, XPOT, XRN1, YIPF4, YY1, ZBTB10, ZBTB24, ZFAND5, ZMAT3, ZNF417, ZNF431, ZNF587, ZNF611, ZNF621, ZNF654, ZNF655, ZNF776, ZNF791, ZNF808, ZNF891, ZYG11B

Column: oncotarget-06-35726-s002.xlsx-Sheet1-Table_S1_Number_of_RNA_editing_sites_overlapping_in_genes_of_all_three_normal_human_lung_samples
Caption: the chromosomal region showing the edited sites, type of editing and genomic location in **Table S1**
Genes (460): AAK1, ABHD2, ABLIM1, ABRAXAS2, ACER3, ACTR8, ACVRL1, ADAM19, ADAM9, ADARB1, ADGRE2, ADH1C, AHR, AJUBA, AKAP9, AKR1C1, AKR1C2, ALDH6A1, APAF1, APOL1, APOL3, APOL6, APP, ARHGAP21, ARHGEF18, ARHGEF6, ARPC4-TTLL3, ARPIN-AP3S2, ARSD, ASH1L, ASIC2, ASXL1, ATF6, ATM, ATP11B, ATP2B1, ATP6V1B2, B4GALT5, BAIAP2L1, BAZ2A, BAZ2B, BCAS3, BCAT1, BKGD, BMX, BRWD1, BTBD9, BTG2, C2orf68, C5orf34, CAGE1, CALCOCO1, CALCOCO2, CALM1, CAMK2D, CAMSAP1, CASP10, CBX5, CCAR1, CD163L1, CD44, CDC27, CDK10, CDK11B, CDS2, CEACAM1, CELF2, CFAP70, CFLAR, CGGBP1, CHCHD3, CHD1L, CKLF, CLDN18, CLEC1A, CLEC4E, CLTB, COL12A1, COL4A1, COL4A2, COP1, COPA, COPS2, COX18, CPEB2, CRBN, CRCP, CREB3L2, CSAD, CSNK1D, CTNNB1, CTSB, CTSC, CTSO, CTSS, CUL4A, DAAM1, DCAF16, DCP2, DDX17, DENND1B, DFFA, DGKH, DIAPH1, DIPK2A, DLST, DOCK4, DOCK5, EDARADD, EFCAB13, EIF2S3, EIF3A, EIF3E, EIF5AL1, ELOB, EMP2, EPG5, ERAP1, EWSR1, EXOC6B, F11R, FAM13B, FAM20B, FAM76A, FBXO11, FBXO3, FBXO34, FBXO9, FCF1, FDFT1, FER, FEZ2, FGF2, FLNB, FMO5, FNDC3A, FNDC3B, FRMD4B, FSD1L, FUT4, G3BP1, GALC, GANC, GASK1A, GATC, GBP4, GCH1, GFM1, GLUD1, GLUD2, GNE, GOLGA4, GON4L, GPATCH2, GPBP1L1, GPIHBP1, GRK3, GSR, GTF2A1, GXYLT2, HDGFL2, HERC4, HFE, HIF1A, HIVEP1, HLA-DOA, HLA-DQA2, HLA-F, HLA-G, HNRNPA1L2, HNRNPDL, HS2ST1, HSP90AB1, ICMT, IFNAR1, IFNAR2, IGFBP7, IL4R, INPP5B, INTS10, ITGA2, ITIH5, ITPR1, JMJD1C, KANSL2, KCNMB3, KDM2A, KHDC4, KIAA1143, KIF13B, KIF5B, KLHL27, KMT2A, KMT2C, KMT2E, KPNA1, LAMA4, LARP4, LHFPL3, LIMA1, LIMD1, LNPK, LONRF2, LPP, LRR1, LRRC37A3, LRRFIP2, LTF, LUC7L3, LYST, MAN1A2, MAP3K20, MAP3K7, MAPKAPK2, MARCKS, MAVS, MCC, MDM2, MDM4, MEIS1, MEST, MGAT4A, MICOS10, MIGA1, MLLT10, MLXIP, MMUT, MORF4L2, MRPL19, MRPS16, MRTFA, MRTFB, MSRB3, MTDH, MTMR1, MTRR, MTUS1, MYCBP2, MYL6B, MYO1E, MYSM1, NACA2, NADK2, NAP1L1, NBEAL1, NBPF14, NBPF15, NDUFS1, NDUFV3, NEBL, NEGR1, NET1, NFATC3, NFIB, NFX1, NFXL1, NIBAN1, NICN1, NOCT, NOP58, NOTCH2, NRIP1, NSMCE1, NSRP1, NT5C2, NT5DC3, OSBPL9, OTUD7B, PAFAH1B2, PAICS, PAQR3, PARG, PATJ, PDE5A, PDK4, PDPN, PDS5A, PDS5B, PDXDC1, PDZD2, PEX26, PHLDA1, PI4KA, PI4KB, PID1, PIEZO1, PIK3C2A, PIK3R3, PIP4K2A, PLSCR4, POGZ, POTEE, POTEM, PPIA, PPM1B, PPP1R12A, PPP1R12B, PPP1R13B, PPP3CC, PRELP, PSME4, PSMG4, PTPRE, PUM2, PZP, RAB2B, RAB6A, RAB6D, RALY, RANBP2, RAPGEF1, RAPGEF2, RASAL2, RASSF2, RBBP4, RBBP5, RBIS, RBM23, RBM33, RBM8A, RBSN, RCBTB1, REEP5, REPS2, REV1, RHOA, RHOU, RICTOR, RND3, RNF114, RNF115, RNF125, RNF149, RNF157, RNF216, RPS15A, RPS23, RPS24, RRM1, RSF1, RSRC1, RSRC2, RUNX1, SAMD3, SANBR, SCAF11, SDC4, SDE2, SEC23A, SEC61A1, SERBP1, SERPINH1, SETD2, SH3BP2, SHE, SHOC2, SHTN1, SLC26A2, SLC27A4, SLC2A3, SLC30A4, SLC31A2, SLC35A3, SLC38A1, SLC8A1, SLC9A7, SNU13, SNX2, SNX6, SOAT1, SON, SOS1, SP140L, SPAG9, SPATA6L, SPECC1L, SPIRE1, SPN, SREK1, SRFBP1, SRP19, SRP9, SRPK2, SSH1, SSR3, STAM, STARD3NL, STAT4, STAU1, STK17B, STK3, STK4, STRN3, SUB1, SYNE1, SYNE2, TAGLN2, TASOR, TBC1D1, TC2N, TEP1, TET2, TFCP2L1, TFDP2, TIAL1, TJP1, TLE3, TLE4, TLR4, TMEM119, TMEM164, TMEM192, TMPO, TMT1A, TNKS2, TNPO1, TOP1, TOR1B, TP53I11, TRAK2, TRAPPC8, TRPC6, TTC7A, TXNIP, UBAP2, UBE3C, UBR2, UBR3, UBXN7, UFD1, UHMK1, UQCRHL, USO1, USP47, USP53, USP7, VAPA, VHL, VPS53, XIAP, XKR6, XPO6, ZDHHC20, ZFAND5, ZFAND6, ZMYM4, ZNF160, ZNF268, ZNF417, ZNF440, ZNF480, ZNF518B, ZNF587, ZNF611, ZNF621, ZNF654, ZNF655, ZNF700, ZNF776, ZYG11B
